Paper: PMC6570841
Gene lists read by software from the paper's tables and supplementary files (Rummagene). Names were converted to human gene symbols, whatever the organism studied; row order is not kept.

Column: 12885_2019_5786_MOESM2_ESM.docx-0-gene
Caption: identified that the Rb1 gene had four exon mutations. In two of the mutations, 5**2**  Summary of nucleotides alterations in respective genes regarding of our interest (Tables S1–S7). (DOCX 26 kb)
Genes (10): IDH1, TET1, MBD1, TET2, DNMT3B, DNMT3A, MBD2, IDH2, AICDA, DNMT1

Column: 12885_2019_5786_MOESM2_ESM.docx-1-gene
Caption: identified that the Rb1 gene had four exon mutations. In two of the mutations, 5**2**  Summary of nucleotides alterations in respective genes regarding of our interest (Tables S1–S7). (DOCX 26 kb)
Genes (11): HDAC7, PRMT5, ASXL1, HDAC2, EZH2, SIRT1, CREBBP, PRMT1, EP300, BRD4, HDAC5

Column: 12885_2019_5786_MOESM2_ESM.docx-4-gene
Caption: identified that the Rb1 gene had four exon mutations. In two of the mutations, 5**2**  Summary of nucleotides alterations in respective genes regarding of our interest (Tables S1–S7). (DOCX 26 kb)
Genes (9): BCL2, BRAF, TEP1, RAF1, MYC, NRAS, KRAS, TERT, HRAS

Column: 12885_2019_5786_MOESM2_ESM.docx-5-gene
Caption: identified that the Rb1 gene had four exon mutations. In two of the mutations, 5**2**  Summary of nucleotides alterations in respective genes regarding of our interest (Tables S1–S7). (DOCX 26 kb)
Genes (11): SIRPA, SP1, STAT3, TWIST1, CASP3, TADA3, CTHRC1, TEAD1, ELAVL2, GATAD2B, ATM

Column: 12885_2019_5786_MOESM2_ESM.docx-6-gene
Caption: identified that the Rb1 gene had four exon mutations. In two of the mutations, 5**2**  Summary of nucleotides alterations in respective genes regarding of our interest (Tables S1–S7). (DOCX 26 kb)
Genes (16): MLH1, BRCA2, SDHD, TP73, NF2, WT1, NF1, BRCA1, PMS2, VHL, PTEN, RB1, APC, DCC, MSH2, CHEK2

Column: 12885_2019_5786_MOESM2_ESM.docx-7-gene
Caption: identified that the Rb1 gene had four exon mutations. In two of the mutations, 5**2**  Summary of nucleotides alterations in respective genes regarding of our interest (Tables S1–S7). (DOCX 26 kb)
Genes (6): SOX2, MYC, TERT, KLF4, POU5F1, NANOG
